Gene lists read by software from the paper's tables and supplementary files (Rummagene). Names were converted to human gene symbols, whatever the organism studied; row order is not kept.

Genes (10): F3, F9, F2, F7, ATP5PF, F11, F10, F8, F12, F5
Column: bioengineering-09-00620.nxml--Formulation
Caption: on transduction of the Ad encapsulated liposomes when each excipient was re-moved from manufacturing. **Table 1**  Formulation composition for the experiments conducted for optimizing liposome formulaF1F2F3F4F5F6F7F8F9F10F11F12F13F14

Paper: PMC9687354
